Gene lists read by software from the paper's tables and supplementary files (Rummagene). Names were converted to human gene symbols, whatever the organism studied; row order is not kept.

Genes (13): ACIN1 BCORL1 BPTF BRD2 BRD3 CUX1 IKZF1 MGA MXD1 MXD4 NSD3 ZNF532 ZNF618
Column: v1.xml-Table_2-Cancer

Genes (7): CCND1 CDKN2A EZH2 MYC SOX2 TP53 TP63
Column: v1.xml-Table_4-Gene

Paper: PMC12077380
